Paper: PMC8944900 (part 1 of 2)
Source: Rummagene, which extracts columns of genes from supplementary tables. Genes are given as human symbols even where the study used another organism, and not in the table's order.

Column: pnas.2114336119.sd04.xlsx-Upstream_Regulators_Z-score-Upstream_Regulators
Genes (2311): GRM5, CTSS, AREG, IL15, FBXL17, RAP1A, EFNA1, PAFAH1B3, BUB3, ZAP70, TNFRSF14, A4GALT, U2AF2, MOV10L1, ZNF451, SMAD5, CXCR4, GHR, TRRAP, SHC1, LIMS1, SAV1, KL, NFIL3, TRPS1, PLEKHM1, F2, CREB3L4, RET, RBL1, TFEC, IL17F, USP13, BMP7, VBP1, RPS6KA3, ROR1, EPO, RNF126, ZBTB7C, CAMKK1, FADD, UTP18, PSMB10, ZFP64, THRAP3, PTHLH, MLIP, CENPX, CTSZ, AIMP2, BIRC7, DGCR8, H2AX, EREG, JAK3, HSPA5, LLGL2, ATP5IF1, TNFAIP3, TCP1, SLC13A5, EP400, LRRK2, PPP1R3C, NSD2, PRKAA1, TSC1, HLA-E, IL9R, TAB1, SIRT3, ZBED1, VIP, HRAS, IGF1, AGO3, SP1, PBRM1, KCNIP3, KIT, HOXA9, ALB, GON4L, FGFR2, KCNE3, SLU7, NSUN3, IL33, PLEKHA1, DUSP22, METTL3, TRERF1, INS, AFF1, ST8SIA1, TENM1, RRM2B, IL2RB, CBX7, CHCHD4, SYT11, POR, PI4K2A, HMGB1, POU5F1, HIVEP3, PIERCE1, CAMK2N2, IFNL2, EGR3, TIMP3, DEK, FLI1, RBM24, AP2A2, KLF7, DUSP10, SMARCA1, DNMT3A, NRG2, CCL19, DIABLO, SIAH1, IL17RA, LGALS3, TBC1D23, PDE3B, TNFSF12, PLCG2, SNAI1, BTG1, ATN1, MTBP, DDT, GLS, PTGER4, CARM1, RNF43, ERBB3, CTLA4, BCL11B, AXIN1, GNRH1, HADHA, GPS2, BAG2, MCM7, EGF, CEACAM3, RPS5, ASCC1, MAPKAP1, RAB10, IGF2BP1, PDGFB, ORM1, LARP1, HSPA9, ZNF224, PAF1, PDX1, VEGFA, CDH1, AGA, CREM, VTN, CLEC2D, ADCY7, HSF1, CYBB, FOXM1, HNRNPA1, IRF2BP2, HDAC5, CHFR, TRAF6, SEPTIN5, CD276, CD22, NR2E1, ITGAM, TXN, RFX4, HGF, IRF4, MTF1, MMP3, TDO2, CLU, SH2B1, SPATA2, NR4A3, BRCA1, ILK, ERVW-1, PTPN13, HDAC11, ACVR1C, CDT1, IFNG, LETMD1, ACAT1, ADCYAP1, TRIM33, STAT4, AKT2, FOSB, SPRY2, CTF1, MUC1, PPM1A, WNT5A, TNIP2, SIT1, MALT1, BANF1, HRG, ESRRA, PFKFB3, TFRC, RNF5, MB, MAPK7, IL2RA, PADI4, OSBPL8, PDCD4, PDZD11, FZD7, IL1RAPL1, OVGP1, EPHB4, ATIC, TNFRSF6B, CTSG, IKBKB, NOTCH3, ADAM8, CTSC, TNFRSF9, MYCN, PPP1R3G, KLK5, PRMT7, PELI2, PMP22, CSNK2A1, UBIAD1, EIF2AK3, TXNIP, TFE3, BCL2L1, TNF, PRKAR2B, BLM, ARNT, LTA, BPI, CD40, CSTB, DDX24, RXRB, PIK3CA, HOMER3, FOXP1, CASZ1, MEOX2, CDKN2A, RORA, ESR1, TWIST1, CXXC4, IRF1, ETV3, TGFB1, CDK2AP1, RHBDF2, COL1A1, PDPK1, LTF, WBP2, MYT1, ACVR2A, EDNRA, NCOA2, BRD7, GRAP2, PTPMT1, PHF10, IRF5, ITIH4, HES6, EIF5A, ETS1, ZNF184, WNT3A, HDAC3, SERPINF1, WRN, PPP2CA, GJA1, SOD1, NOD2, APOL1, GAS6, IPMK, SENP6, LUM, MAGED1, SLAMF9, E2F7, CPEB2, NME1, SIAH2, ELL, YBX1, MARCKS, FLOT1, MYOC, EPSTI1, PROM1, HEXIM1, PHLPP2, HPGDS, PON1, PLA2G4A, USP22, STAT5A, MEF2C, H1-6, ASH1L, LZTS2, PPP5C, FGF19, PTPRE, RHOBTB2, NTRK2, SPTAN1, ADORA2B, KCNE2, SMAD7, CAMK2B, PROCR, ZNF350, DDX5, PDE4B, CSF2RA, CLEC4D, RASGRF2, ADRA1A, SART1, PTK2, LEP, PRKAR1A, SCIMP, FLCN, KAT2A, PLN, CELA2A, SRSF5, PHF12, SCML2, CDR2, DDX6, RCE1, TLR10, NPY2R, TP73, SP3, RFFL, G6PD, ZYX, NAE1, NSD1, ZBTB14, SLPI, PDK2, RC3H1, HMGA1, DCAF1, ECT2, TRPM2, LIN9, ING5, IL27, ERBB4, NT5E, PRPF19, FICD, FSTL3, PIGA, MDM2, TXK, KHDRBS1, CTR9, CYP1A1, ECSIT, ILRUN, PLK1, IL13, COCH, CITED4, DYRK1A, CHUK, HAVCR1, CRTC1, MC1R, XPO1, MAP3K1, GRP, LMNB1, IRAK4, SRF, YBX2, FGF2, SH3RF1, ZUP1, KRAS, ITGB3, TGFB2, NOX4, TGM2, GPC3, TP53INP1, MUCL1, IGFBP1, BTRC, NTHL1, RPS18, OMG, CD8B, BMAL1, HDAC1, CDKN1B, EXOC3L1, JADE1, BIRC2, NRG1, MXD4, WT1, RASSF7, PTCD1, FOXO1, YY2, STK4, CTNNB1, CLIP1, LYST, FGF18, RSPO3, FGG, IFNAR1, CBFB, AMBN, EPOR, ASXL2, OLFM4, CEBPB, CLEC1B, CUX1, APOC2, MET, NCF1, RPS11, SHOX, LRP5, DSCAML1, NELFB, NASP, DAP3, CD14, COL2A1, MAPK3, GCGR, POU4F1, SOD2, GNAQ, STK38, CD274, MADD, MAX, SHARPIN, CX3CL1, GCLM, SIRT4, H3C14, CLEC4G, TNIP3, RAMAC, PIM1, PTK6, PPRC1, PDE8A, RHOH, AP3B1, RABL6, CBX1, GPER1, E2F8, ADRA2A, TSLP, ALOX5, TNC, PCBP2, TLR3, KAT2B, CD69, RBMS1, CBX3, PNPT1, CCNE1, MPP3, DHX8, CCL7, PMM2, ZNF217, SPHK1, PAK1, IL24, TCF3, LRIG1, SP2, FHIT, ACOD1, VHL, RAF1, IL26, HLA-C, CERS6, CLIC4, EZH1, ZNF346, GCG, MYL9, LYN, DDB1, GPR18, CD160, IFNL3, PIWIL4, E2F4, MED21, G0S2, TP53, ORC2, LRRC19, IL18, SNAI2, NR0B2, GFI1, TRAFD1, AZI2, MYD88, APOH, CCND1, SIRT1, CAPN3, CCR5, ABCC9, ZNF277, ARID3B, CXCR3, NKAP, UPK3A, ANGPT2, MALSU1, LAMP2, MFSD2A, SELP, RPL15, ITGB7, JUND, F2R, ACER3, EGR2, SETD7, NPSR1, CD80, GLRX, ING3, HSD17B13, PPM1L, REL, JMJD1C, CASP3, MBD3, TNFSF15, FASN, DAB2IP, QKI, ETV4, RNF41, IL9, USP42, HELLS, CD8A, SOX21, ELL2, RUVBL1, FAM3B, PKNOX2, S100A4, BRF1, MLXIPL, EID2, PCBP4, PRG2, HNRNPK, ARHGEF2, PITX2, SOCS7, LONP1, CYBA, IFT88, IL22, FHL2, COQ7, PGR, NOD1, FLT4, GADD45G, HOXA3, IFNL1, FOXD3, TET2, AGT, DOK1, FGB, S100A10, MMD, NDN, CHI3L1, PTBP1, FANCD2, BCAS2, LRP6, HMGN2, FOXO4, NFATC2, CD48, AQP4, SSRP1, MAP2, PHF20L1, ITGAL, MOGAT1, CDKN1A, ERN1, FOXK1, WWTR1, IL25, MLX, NUMBL, IL6ST, RALBP1, P2RY4, FCER1A, MAT2B, STK17A, HSP90B1, EPHA2, NET1, NDUFA13, OPRL1, MEN1, PSMD10, SIGLEC1, IRS2, PRDM1, SAMHD1, UCP1, TAL1, SAFB2, CREB5, C3AR1, IFNE, IL12A, CMTM6, LDB1, FHOD1, PRKCZ, MAPK10, HDAC8, CUL4A, STK11, RHOJ, CD164, IL23A, LPIN1, BLACAT1, CYP2R1, RNF40, SMARCE1, TAS1R3, IDH1, TMBIM6, CUEDC2, COPS5, SPON2, CASP7, TBX2, CD28, NFKB2, TCF4, MRPL14, PAX7, NFYC, CXCL13, NAB2, PCLAF, SPAG9, RYR1, PLSCR1, NPPA, TGFBR2, MXD3, AIMP1, DESI2, KMT5A, GPX1, LEPR, EIF3I, TLN1, MYDGF, ESR2, KAT7, TLR8, FBXW7, COPS8, KDM5B, FAIM2, RETSAT, TLE3, HNRNPD, BACH2, E2F1, RPS12, TRAF4, ERBIN, MECP2, CDK2, CTH, ELK1, IL31RA, THRA, PDE6B, RELB, PRKCB, VEGFB, CTBP1, TAP1, PTPRR, DDX17, UBE2E1, PLEKHA2, MYCBP, IAPP, BCAP31, AHR, RPL21, MARCHF3, PLIN1, PRL, HECTD3, FLT1, DYRK1B, LAIR1, AKT1, CCR2, S100B, TYK2, HESX1, SRPK2, KLHL22, CBFA2T3, IL12B, BCL10, PTGER2, PTPN22, ADIPOQ, MYCL, CLPX, CD24, SFPQ, ITGB2, CREBBP, UBA2, APLN, CD7, PRKD1, ARID1A, MNT, INPP5D, CYP51A1, CDC27, CXCL6, DBI, TJP2, CXXC1, MGLL, ERG, POPDC2, CCAR1, NPC1L1, ULBP2, GDF15, CYP19A1, CMTM4, SOX11, FOXL2, TRIB2, ARMC10, DPH5, ITGB1BP1, UXT, CDCA2, SREBF2, AHSG, MDM4, PHB2, MAP3K8, NOXO1, PRAME, LDLRAP1, PTPRCAP, EBF4, DNASE1L3, SNW1, CD300C, SMPD1, PAX3, STAB1, FH, ACTB, PIAS2, DICER1, RDH11, GNA15, MMP9, IL10, MT-ND2, TTC5, TOP1, F3, KLB, ID2, THPO, TRIM29, ITIH1, BIRC3, DUSP6, PMEPA1, CD38, CSF2, LTB4R, RPTOR, STARD4, CXCL8, IDH3B, CLTC, ZNF143, NPY, NUP98, PDYN, IL19, PDK4, PPP1R15B, STAT6, F7, IL20RA, E2F2, PCYT2, MPL, TNFSF14, SNX9, EPAS1, CPB1, CD34, IL1B, SLC48A1, FGF4, VASP, ATG5, FOS, TAF4, BRD4, TLR2, RHOB, IGFBP2, FSTL1, GLUD1, LETM1, BUD23, BCL6B, NR1I3, PTPN1, GPR4, VAV1, RNF138, GNB1, LGALS9, JAK2, BRAF, HNRNPF, C1QTNF6, ACVR1, NCK2, TSC22D3, NOC2L, OBP2B, STX12, TERF1, KDM3A, OGA, CXCR2, IL17A, B3GNT2, PARP1, KLF11, TFAP2C, PAGR1, SERPINC1, DYSF, SOX3, AKAP8, RBL2, DUOX2, PNN, HTT, PFDN2, ITGAE, PLA2G6, ICAM1, KDM5A, FEM1A, TNFSF10, MBP, SOCS1, SUPT16H, TRIM25, CHRNA7, INSIG2, SLC7A11, TIFA, HAS3, ZG16B, GATA3, NCK1, PNPLA2, HOXC6, RAN, ITK, TNRC6A, SMYD5, GUCY2C, IL31, APP, TBC1D10A, DUSP5, BMPR1A, KLF2, FOSL2, PIK3CG, ARL11, ADORA2A, PAXIP1, TBX1, HSPD1, CASP8, CAMK4, HTR7, DDIT4, CHRNA5, SATB1, OGT, LBR, NFKBIL1, ADGRF5, VCP, SFTPA1, PES1, ELAVL1, HNF1B, PTP4A3, NKX2-1, METTL8, ARG1, ESX1, STS, IFNA4, MST1R, SEMA7A, LRRC32, MED13, LAT2, CD82, TRAF2, GADD45B, SCARB1, ANKRD42, IRF2, VPS4B, UBB, ATP1A1, TNFRSF1A, SIM1, TLR9, SFRP5, NMRAL1, CTSD, CTNNBIP1, NLRC3, CD3E, HDAC6, NFATC1, CARD8, S100A9, TYMS, FDFT1, CCL5, ENTPD1, M6PR, PPP1R14B, EIF4G2, LILRA3, ITGA1, CEBPA, TLR7, ITCH, HLX, PRKACA, CD300E, TRIM65, CDC73, IFNA2, TRA, GHRHR, CCN1, SIN3B, PROP1, ADIPOR2, TOLLIP, CINP, LGMN, POLR3G, IL4, PLEKHA7, PLAUR, CYP1B1, IL6, MAP2K5, ACVRL1, PAFAH1B2, FECH, TREM1, RASGRP4, ARF6, NOS3, JAG1, PTGES3, ATP7B, SAA1, CDK8, MAP2K3, NUCLEOLIN, ACKR1, COP1, DLL4, GPR84, CYLD, ORAI1, CUL9, ATP6V0D2, NPY1R, SASH3, BCOR, IRF9, TUBB1, GRPR, CERS2, TADA3, CDH13, PSMB9, S1PR2, HLA-DRB1, PDE3A, CFAP45, SIRT6, HOXC8, SGK1, RASSF6, PLA2G1B, RTKN, GH1, GAPDH, MRPL12, CADM1, EOMES, CNOT9, TBP, PTMA, SMARCB1, HDAC4, SNAPIN, PTGER1, PTPRC, NCAM1, IFNL4, MOG, GTF2I, KEAP1, ACAT2, ROR2, NCOA1, PAX5, TSPYL2, EGFL7, KHDRBS2, IL6R, PDZD2, CAT, IKBKG, FCGR2A, AGO4, WDFY2, GTF2B, ZBTB5, LGALS1, EIF4EBP2, GNA12, CCNF, ABCA1, IRF3, PAK4, ECM1, VSNL1, ZFYVE16, FKBP1A, GNMT, CTTN, KLF1, WDTC1, ERBB2, ADIPOR1, PLP1, GATM, PRDM2, IKBKE, STAM, PTPN12, RHOC, EZH2, SKI, TPPP2, BST2, ZNF106, AKIRIN2, SUZ12, ITGB1, RARA, MMP2, PPP3R1, HAMP, PARP9, GLI3, TBX21, NOS1, BMX, TUG1, ING4, AOPEP, NOX1, NAB1, SPP1, ANGPT1, IVNS1ABP, PLEC, BMP10, VSIR, CR1L, PLK3, BACH1, CUL4B, BCL2, ETV5, PLAC8, PTPRT, ADAM12, RICTOR, MTOR, SMYD1, ATG7, FANCA, KITLG, MIF, MRTFB, C6, ATF6, SREBF1, INSR, RPL11, WAS, PLAU, CAV3, USP11, APOA1, GMFG, MSRA, PRLR, TNFRSF13C, ERCC1, AQP1, DIAPH3, GATA2, ZMIZ2, EHF, LRP1B, SVIL, PTGDS, TIGAR, EIF2AK2, BAZ1A, DUSP1, KDM4C, DIO2, IGF2, STARD3, CD5L, VCAN, CBX8, ZNF613, RBP3, PIK3R1, PI3, S100A6, STRAP, BCL2L14, BMP2, USP18, IL17B, EBF1, IL11, DDB2, PPP3CB, EMD, CLOCK, ACSS2, IKBIP, APOC1, AIP, BRIP1, HIF3A, CSE1L, SPI1, ZFPM1, NEUROG1, MC3R, POLR2A, RPRD1B, TRAF5, SYVN1, CAV1, UNC5B, IGFALS, GPRC5A, E2F3, CXCL12, ZDHHC1, PPP2R2D, UPF1, SLC6A1, RORC, BAG1, CACNA1A, PPP1CC, DDIT3, PPP1R13L, ALDH3A1, RNF144B, HSF2, DPP4, EGR1, FN1, YY1, DLG1, CREB1, MFN2, CCL22, CKLF, DHX9, FGA, VDR, CD2, TCOF1, STAMBP, CSGALNACT1, AZGP1, USP36, XCL1, CCNA2, BRCA2, USP37, ABCC8, MCRS1, EIF2S1, BOP1, TASP1, YWHAE, FOXA2, HNF4A, TRIM8, PTK2B, STAT2, SYK, FBLN5, IFT57, MAPKAPK3, CHEK1, PSMB11, HSP90AB1, ADRA1D, ADNP, NR1H2, BHLHE40, AGER, CD33, CBLB, NFE2L2, CCT5, GNL1, UBE2L3, PLIN5, ADRM1, TIA1, MEF2D, UMOD, LGALS8, CABLES1, RLIM, CSF2RB, PRKAR2A, CGGBP1, FGF8, LTBR, BCL2L12, MGAT5, RBPJ, RYBP, MARCO, IL36G, C3, CD40LG, SH3KBP1, LRPPRC, KLRB1, CDH5, CNR1, PTEN, LCOR, C1QL4, CREB3L2, SALL2, PPP2R5C, CISH, NRG4, PSMB8, UTRN, ATF4, NFATC3, USP25, MACROD1, CSDE1, SDC2, PPP1R15A, PILRB, TLR1, RNASEL, NCR1, ISL1, PCM1, CCNI, IL1A, STXBP4, DEPDC1, HES5, EEF2K, SPHK2, TLE1, LIPG, PPARGC1B, FABP1, PTPN11, SMAD4, TCF21, GAS2L3, JAK1, PPP2R5A, GRN, PPBP, NPPB, MCM3, CEBPD, KDM1A, DYNLL1, IFI30, SAP30, KCNN4, NAAA, CAMK2G, GNB2, RSU1, ADRB2, RPS15, FAU, AMD1, USF2, GREM1, CHD4, MAP3K2, PRKCD, CCDC134, NR1D1, FGF13, SLC52A1, TICAM1, INHBA, SLC27A1, MSTN, PSEN1, DLK1, TWNK, NR1I2, TP63, EFNA5, CD200R1, TREX1, ARG2, TWIST2, TNFSF9, GIPR, JUN, TNFRSF1B, MAP2K7, MAPK8, TRIM27, GFRA1, PEMT, DSG1, NCOR1, SMAD3, WFDC1, BCAS3, RECK, STAT1, CYP7A1, NRIP1, TERT, CIDEC, SERPING1, FBXO11, ATG16L1, BMP6, TSPO, ARRB2, LAX1, NRP1, SCARB2, RETN, PTPN3, UBA7, HIF1A, NUPR1, AGTR1, CD300LD, USP19, RASGRF1, IKZF1, SELENOS, CD74, CXCL1, HSP90AA1, LIMA1, TFEB, PRKCA, SMC3, CD44, VTCN1, ACSL1, PGAM1, LCAT, NPC1, SGPL1, BCKDK, CLEC11A, NELFA, PEBP4, FOXO3, RACGAP1, DNAJB4, WNT1, TNFRSF8, ABCD2, EIF3E, NOTCH2, FOXP3, CIDEA, TOR1A, ETS2, STING1, PRKAA2, FSHR, COL1A2, XPA, RPA2, H1-2, SLC29A1, SPDEF, F13A1, MMP1, IRF7, TCF7, HNRNPLL, SELENOK, SOD3, LMO2, MYB, CCDC88C, ZNF197, EIF2AK1, POMC, JUNB, GNL3L, PILRA, CXCL5, IL37, ZBTB33, TLR4, RASGRP1, RACK1, PBK, PRDM5, LDLR, PRKDC, ATF2, TRADD, GLIPR1, ANXA5, CDK9, RALB, RASSF3, SRSF9, LFNG, KLF3, GATA1, RPS25, CXCL16, CD46, KLHL21, HPGD, LMNA, CCL2, ACKR2, IL11RA, SYNM, ELAC2, RAB7B, RIDA, C1QA, TRAP1, PTH, FLII, WDR13, LIF, STAP2, SMAD2, C1QTNF12, GCA, SRC, BCL3, IL7, SP4, LASP1, EFNA3, HMOX1, KPNA4, ID3, GSK3B, RIPK2, FGF20, IKZF3, NEDD9, MAP3K7, SBDS, ANGPTL4, MAPK12, MMP13, BAX, CHMP3, WWP2, L2HGDH, NSUN6, PPP2R3A, ADA, DHX15, NLRX1, PCK1, KLF17, TGFBR1, TAC1, IFNB1, PIAS1, INSIG1, YAP1, MELK, A2M, TSHZ3, NPY5R, FUT8, NOSIP, RAC1, OSMR, CELA1, FOLR1, HSPH1, EIF4E, LEF1, MAT2A, HSPB1, RASSF5, VEGFC, RNF31, HOXB4, CD180, SENP1, PIK3CB, NFAM1, PPP3CA, ZFP36L1, CACTIN, MKNK1, NRAS, CLUH, FAM168A, MYC, NME3, TOP2A, CSF3, PFDN6, SARM1, GABPA, YWHAZ, SUPT5H, PFDN5, ARL5B, ANPEP, EPHB1, HOXA10, AZU1, CIC, COMMD1, VLDLR, TRIM24, RRP1B, WASHC1, RIPK1, SOCS3, TERF2, NR1H3, GNAI2, BCHE, JAG2, YWHAQ, MYOD1, CREB3, TRAF7, KDM4D, NGF, BNIP3L, CYP2E1, EWSR1, LTBP4, MRTFA, ERH, DGKZ, AMER1, MAGEA4, THRB, PKD2, RAMP1, SPIC, EEF1D, FXYD1, PEX5L, BANP, NSMCE3, RTN4, ALKBH1, FFAR3, CYB5R4, ST6GAL1, STUB1, PIMREG, TLL1, PKM, BMI1, NMU, LPCAT3, MLXIP, TFAP2D, ACOT8, POU2F2, PARPBP, GNAI1, NUAK1, ASXL1, TCF12, FUT7, PRKCE, AR, TRAF3, HBP1, RASSF1, CCDC22, CYP2C9, FCAR, ELK4, ACSL6, MCM4, PIN1, TYROBP, RPS6KA4, SPRY1, ATF1, EVL, HSPA8, GADD45GIP1, BBS12, MKI67, TGFA, ELOA, TFDP1, MAPK14, EGLN2, PINK1, GLI1, RNASEH2B, NFKBIE, HNRNPL, ELANE, FEZF1, MXI1, EIF4G1, WDR82, HIC1, CFH, TCF7L2, ACSL4, TRAF1, PTGES, FGF1, RB1, CARD9, ADRB3, USP7, BMPR2, RBP4, USF1, PRTN3, STAG2, N4BP2L2, VPS35, PIP5K1B, OLA1, PPARA, JMJD6, TNFSF13B, IFNLR1, PDCD1, TKT, TCF20, TFAP2A, APOE, IL3, LGR4, CRTAP, HMGA2, APBA3, ALOX12, SP110, PRKCH, PRKCI, CASR, SMARCA5, RUNX3, E2F6, ENPP2, ACVR2B, IRAK3, P4HTM, ABCG1, LCN2, GAST, ABCD1, DGAT1, PYCARD, TRIL, SYF2, BCL6, MYADM, PPT1, NFKBIB, ALK, PPARGC1A, CBL, NR3C2, CRHR1, RAD9A, CLCA2, PCDH11Y, CST5, MED7, ABL1, KLF12, TREM2, CYFIP2, RBCK1, HSD11B1, GNLY, CHD1, CASP10, PTPA, CCL11, SDHA, E2F5, IL5, MPZ, RXRA, TUNAR, GPR68, ENPP7, HCK, SGMS1, SEL1L, CD4, MAPK13, IL18R1, TRPC4AP, PTPN2, EIF2AK4, MAP2K4, RIGI, XBP1, RNASEH2A, MTTP, EMP2, GLUL, SELL, L3MBTL1, GCH1, MACROH2A1, MED15, THBD, FANCC, PIBF1, CYP27A1, SWAP70, PDE4A, AKAP10, OSM, SRSF2, SST, OPA1, SELPLG, ADCY1, ISG15, CALCR, RARB, KMT2D, ITGA4, ERF, GJC1, NFAT5, IRF8, DHCR24, RUNX1, RGS10, PF4, UCP2, KRIT1, GDF2, PROC, SNTB1, F2RL3, HCAR2, RBFOX2, TJP1, TRB, TSG101, ABCB1, EGFR, ANKRD17, PSMC3, DHCR7, CXCL17, MTUS1, WDR41, IRS1, MAPK1, LGALS9B, NCF4, GIMAP1-GIMAP5, RPS20, MTHFD2, DNMT3B, ZBTB7A, ANTXR1, DOK2, KAT5, ARNT2, IL21R, PELP1, IGF1R, SUV39H1, LITAF, ZC3HAV1, SLC27A4, MEMO1, MTPN, SLAMF7, SIN3A, NFKB1, ZNF385B, CLEC6A, CALR, SKP2, GSTK1, APOD, CCN2, CLDN7, TOPORS, KLF6, KMT5B, MCM2, YARS1, OSBP, EEF1A1, ALOX15, TEK, SOAT1, CCL18, FABP2, SERTAD2, MFAP2, FBXL12, PON2, PYHIN1, ZBTB17, EZR, NKX3-1, MTA2, EBI3, KLF16, PRKCQ, ELK3, KDM8, SRCAP, BDNF, PEX2, TFAP2B, KLF4, MXD1, STAT5B, TNK1, STIM1, DMTF1, GALR2, CSF1, TRIM21, FYN, KLRD1, IL2, ZBTB49, KLK4, P2RY2, PRMT2, FGR, PREB, TG, TMEM184A, RB1CC1, NCR2, CDC45, CD5, IL23R, SLC16A3, ETV1, ATF5, TNIP1, TET3, EIF4EBP1, NOTCH1, XIAP, IDO1, MAPKAPK2, SIRT2, ENG, PTGS2, MED1, CAPN1, STAT3, SMARCD1, S100A11, TAF6, PTPN6, CERS5, IFI16, ULBP1, NPFF, TFAP4, TACC3, EEFSEC, CPT1B, MERTK, ZMPSTE24, ITGA5, IL12RB2, KIF3A, MAOB, CD6, RASGRP2, ODC1, CBX5, SOST, ZBTB7B, MDGA2, BRD2, ONECUT1, NF1, NDFIP1, FGF10, LILRA4, COL18A1, ACOX1, HAVCR2, MS4A1, IGFBP3, NFKBIA, RPS6KA5, CLDN2, TSC2, H2AZ1, CIP2A, PRNP, ACACB, ARHGAP1, BTK, SMARCA4, SORT1, RNASE2, IKZF2, PPARD, IL15RA, CD244, DSCAM, ITGB8, TRPC6, SCAP, JUP, BID, IL1RN, ATF3, NLRP2, STEAP3, TSSK3, TRIM28, LIPE, PPP1R13B, GAL3ST1, RPS6KB1, TOP3A, MITF, NEK2, MARCHF1, CUZD1, SLC13A1, CHRNA3, NKX2-3, GRHL2, NCOR2, SLC25A5, ZBTB16, GHRL, CFLAR, RGS2, CLPP, XDH, GLI2, IFNGR1, ACAN, IL1R2, ID1, PPM1D, SGPP2, PGF, FBXO42, SRSF1, HNRNPA2B1, FLT3, MAP3K14, HYOU1, GNG2, MED14, FAS, NFE2L3, PRKAG3, CDK19, AQP11, CRH, PLA2G2D, OSCAR, BARX2, ATM, FES, LAMA5, SS18, WNT16, CAMP, MBTPS1, HPS1, CDK6, ORC1, ATF7IP, ARRB1, MAP4, SLC25A4, COX6A2, RAB9A, MAP2K1, NR3C1, GMNN, CNBP, LAMTOR1, DCN, SELE, C5, GCLC, UPK2, MYBL2, KRT10, PUF60, MAPT, FLT3LG, EDN1, ING1, USP28, IRAK1, CHRM4, WNT10B, NCR3, TCL1A, APBB1, DPY30, AQP3, NFYA, SMARCC1, PPARG, NSA2, RND3, FABP4, BATF, APC, TRA2B, HNRNPA0, SNED1, SIGIRR, IL10RA, TOX, RPSA, S100A8, SOX4, GNL2, GSK3A, KLF5, NLRP12, ARFGEF2, ANXA2, DSP, RGS1, SMPD2, CREBZF, COLQ, MAF, IL18BP, NCOA3, ROCK1, MBTD1, LSP1, FKBPL, ZBED2, TFPI, CETP, FKBP4, NAP1L1, UIMC1, GFI1B, BCL2L11, RNF122, STX11, NR4A1, B4GALT6, REG3A, MAPK9, PAX4, RHOA, SH3TC2, AKR1B1, POLDIP3, PAK2, PML, ZNF366, FMR1, N4BP1, CBX2, ZMIZ1, RBM5, IL1R1, ARID5A, TYRO3, EFNA4, PLCB3, ZBED6, CELF1, SERPINA12, SDC1, CDC20, EGLN1, SKIL, EP300, RNF34, HLA-DQB1, MUC16, MUC2, KLF13, TWSG1, ZBTB8A, NEK4, PAWR, SLAMF6, IL10RB, FCGR2B, MSI2, TNFSF11, CNOT7, LY6E, TOPBP1, MAP2K6, YEATS4, NBN, HUWE1, RBMS3, PTP4A1, ICAM3, HOXD10, SLC2A1, KRT15, CBLC, MAZ, CCN5, SLN, PARK7, IL27RA, FFAR1, RELA, MASTL, BAG6, FOXA1, CCDC88B, SMCR8, C1QTNF1, AATF, TTC39B, TARDBP, ZFP36, FRMD6, RILP, TRIM71, PURA, CAVIN1, CRBN, CALCRL, CD163, KDR, ABRAXAS2, PAPOLA, LCK, SRSF3, HOXB13, CYP24A1, LPL, RPL5, GCNT1, IL2RG, SLCO1B3, CA9, FBN1, SCD, HSPG2, IGFBP7, STYX, IL21
